Paper: PMC3042180
Gene lists read by software from the paper's tables and supplementary files (Rummagene). Names were converted to human gene symbols, whatever the organism studied; row order is not kept.

Column: supp_btq710_Supplementary_file1.xls-Feuil3-Unnamed_1
Caption: Supplementary Data
Genes (59): PLEKHA2, PTK2, MRPL23, TRPC1, ERG28, OR6C3, TF, PRB1, B3GNT2, KIRREL1, DLD, TG, SLA, KCNK13, LY6D, C4A, RAG1, NDUFB11, ENPP4, CDC42BPA, PEX5, PRPF18, ANTXR1, GPR180, DNAH17, BSG, DMC1, ZDHHC11, PRPF4, SIGLEC10, NPY, TAFA4, SLC39A1, HRH3, CARD8, NT5C, BMP7, COX6B2, IL17C, ARL3, AAMDC, CPA3, SUPT4H1, SNX27, VWA7, BRAF, GREM1, GDF2, GORASP1, ANKRD36, NAGPA, ATMIN, OLIG3, COG3, TAS2R19, HPN, DHRS7C, MAP1LC3A, MED21

Column: supp_btq710_Supplementary_file1.xls-Feuil3-Unnamed_3
Caption: Supplementary Data
Genes (79): BLID, GPT2, NOM1, LIPA, PELI1, TRAF3, FBXO8, TPRA1, RTL8C, TNNI3K, KLHL28, PDCD6, GLE1, RNF43, B2M, MOSPD1, UBE2D1, POLE2, TMEM182, UBE2J1, NAT1, EAPP, CYP17A1, FBXL20, CNOT3, PYCR2, GPR151, DDX59, SND1, OR5AP2, HEY2, SLC41A2, SLC15A2, SYNJ2, RNF183, ZNF354B, EXPH5, NLRC5, KRT20, RASSF3, CCT5, CLEC3B, DPP8, ENDOG, HMBOX1, SNAP25, OR11H4, ST3GAL6, SNX16, FNDC3A, EFS, POLR3G, BTG2, PLA2G4D, PSD3, PWP1, NME2, SOD1, FHIP1A, SYDE2, ALPK2, MACROH2A1, ZNF334, KLF4, EML5, KHDRBS3, RIPOR2, SLC9D1, MOCS1, PMS1, RPS25, TCF15, NXT2, SPECC1, MRPS7, LMX1A, WNT3, HTRA4, BCHE

Column: supp_btq710_Supplementary_file1.xls-Feuil3-Unnamed_5
Caption: Supplementary Data
Genes (94): CYBC1, CTSW, CACNG1, APOBEC2, ZNF502, OR6F1, PAH, SFI1, HRK, CEMP1, ASXL2, MEFV, PVALB, NTF3, PIK3IP1, HSD3B1, ARHGAP44, PRKAR1B, IGSF3, WBP1L, MYO5A, MTX3, FBP2, PMVK, HEXB, CHORDC1, FAM114A1, YBX3, ATP8B4, FAT3, VWA1, DHRS9, PLA2G7, COPS4, MARCHF1, TMEM204, IDI1, GAB3, PCDH12, ZNF483, KCNQ1, ADM5, RPS13, BAHD1, NXF3, HDAC6, PAQR6, WDR43, LRRC75A, OR10H5, CLCNKA, HEMK1, PRDM4, PPP2R5C, LALBA, CLDND2, PANX2, EXOC5, CFD, SLC25A20, NPDC1, SMCO4, C1orf35, PDS5A, MYH13, RNASE9, SLCO2B1, HELZ2, GJB3, MAK, DNAH10, ZNF239, ARGFX, TMX4, ELOC, MYF6, ZNF705A, MYPN, CTSK, NNAT, SLC4A8, CRYBG1, AGGF1, TAS2R9, NPIPA9, LLGL1, OR6N1, SARDH, NCBP3, RASA3, RNF2, ZNF443, CAPN9, TP53AIP1
